Paper: PMC6874137
Source: Rummagene, which extracts columns of genes from supplementary tables. Genes are given as human symbols even where the study used another organism, and not in the table's order.

Column: Data_Sheet_1.docx-0-Number; Data_Sheet_1.docx-1-Number
Caption: the subjects have been described before Qi et al. (2015) and are provided in **Supplementary Tables S1, S2**  Click here for additional data file
Genes (19): ACKR2, BBS9, C12orf57, C2, C3, C4A, C5, C6, C7, C9, CENPX, DIO2, DIO3, MAB21L3, PLAC8, SUPT20H, TBL1XR1, UBA7, USE1
